Paper: PMC8472075
Source: Rummagene, which extracts columns of genes from supplementary tables. Genes are given as human symbols even where the study used another organism, and not in the table's order.

Column: cancers-13-04693.nxml--Name
Caption: proteins may cause several pathological conditions [89], including cancer, by modifying critical signaling pathways (**Table 1**)  Summary of START proteins and their alteration in human diseasesStARPCTP-likeMLN64START onlyGTT1DLC3CERTDLC1DLC2ACOT12
Genes (12): STARD13, CERT1, DLC1, STAR, ACOT12, STARD7, STARD3, STARD10, STARD5, STARD8, STARD4, PCTP

Column: cancers-13-04693.nxml--Alias
Genes (7): STARD13, ACOT12, STARD3, DLC1, STARD8, CERT1, STARD7
